Paper: PMC13602225 (part 5 of 14)
Source: Rummagene, which extracts columns of genes from supplementary tables. Genes are given as human symbols even where the study used another organism, and not in the table's order.

Column: mmc6.xlsx-Sheet1-Table_6_α_cells_MDA5946T_-_48_h_control_vs_CVB3
Genes (762): ABAT ABCA2 ABCD3 ABL1 ACAP3 ACAT1 ACTB ACTR10 ACTR1B ADAM9 ADGRG1 ADGRL1 ADIPOR1 AGO2 AGPAT1 AGRN AHDC1 AHR AIG1 AKT1S1 ALCAM ALDH1A1 ALDH9A1 AMDHD2 AMPD2 ANKRD10 ANKRD11 ANKRD46 AP1S2 AP2A1 AP3D1 APIP APLP1 APP ARAP1 ARFGEF2 ARGLU1 ARHGAP1 ARHGDIA ARHGEF10L ARHGEF7 ARID3A ARL2 ARL5B ARL6IP4 ARMCX2 ARMCX3 ARPP19 ARRDC4 ARVCF ASAH1 ASAP1 ASMTL ASPHD1 ATF3 ATN1 ATP2A3 ATP5F1D ATP5IF1 ATP5MC2 ATP5MK ATP6AP1 ATP6AP2 ATP6V0B ATP6V1B2 ATP6V1D ATP9A AURKAIP1 B2M BACE1 BAZ2A BCAM BCAP31 BCCIP BCL2L1 BCL2L2 BEX1 BIN1 BKGD BRD3 BSDC1 BSG BTBD2 BTF3L4 C18orf32 C19orf53 C1QL1 C1orf122 C6orf120 CADM4 CADPS CALM1 CALM2 CALM3 CAMSAP3 CAMTA2 CAND1 CAPZA2 CASP3 CBFA2T2 CBFA2T3 CC2D1A CCDC124 CCDC28B CCDC8 CCDC85B CCM2 CCNC CCNG1 CCNI CCNL2 CCT8 CD276 CD46 CD47 CD99L2 CDC37 CDC42BPB CDC42SE2 CDC50A CDIP1 CDK16 CDS2 CELF2 CELF3 CENPB CEP15 CERK CFL1 CFL2 CHGA CHID1 CHMP1B CHPF CHPF2 CIC CIRBP CISD2 CKAP4 CKB CLASRP CLCN4 CLCN7 CLK1 CLPP CLPTM1 CLSTN3 CLTB CMIP CMTM6 CNIH4 CNNM3 COBL COL6A1 COL6A2 COMMD6 COPB1 COPE COPG1 COQ10B COX16 COX6C CPD CPNE3 CRELD2 CRMP1 CRYZ CST3 CTNNBIP1 CXXC4 CYB5R3 CYCS CYP51A1 DAP DAPK3 DCAF8 DCTN6 DDAH1 DDR1 DDRGK1 DEAF1 DEGS1 DENND2B DHX9 DIDO1 DLG4 DLG5 DNAJA1 DNAJC3 DNAJC5 DNM2 DOCK6 DPH3 DPP4 DRAM2 DRAP1 DSG2 DSTN DTNA DUS1L DUSP26 DVL1 DVL3 DYNLT3 ECE1 ECH1 ECSIT EEF2 EGR1 EIF1 EIF3J EIF3M EIF4A2 EIF4EBP2 EIF4H EIF6 ELFN2 ELL2 ELOA ELOVL5 EMC10 EMC7 ENPP4 ENSA EP300 EPB41L1 EPCAM EPN1 EPS8L2 ERLEC1 ERO1A ERO1B ESD ETFA EVA1B EVL EXOC6 F10 FAM131C FAM171A2 FAM234A FAM3C FARP1 FARSA FASN FASTK FBRS FBXO22 FBXW4 FBXW5 FDFT1 FGD1 FH FIS1 FLOT2 FNTA FOXA2 FOXN3 FOXP4 FXYD6 FZR1 GAA GBA1 GET1 GGA2 GIT1 GLS GMFB GNA11 GNAO1 GNAZ GNG10 GOLGA3 GOLM2 GPI GPR27 GPRASP1 GRAMD4 GRIPAP1 GRN GSE1 GSTO1 GTF2A2 GTF2F1 GTF3C1 GTPBP6 H1-0 H1-10 H2AJ HACD2 HACD3 HADHB HAGH HAGHL HDAC2 HDGF HDLBP HECTD4 HERC2 HID1 HINT1 HIPK2 HIRA HMGCS1 HNRNPA0 HNRNPA3 HNRNPH2 HNRNPU HNRNPUL2 HSD17B11 HSF1 HSP90AA1 HSP90AB1 HSP90B1 HSPD1 HUWE1 IARS2 IDI1 IFNGR1 IGF2BP2 IGFBP5 ILF3 IMP4 INPPL1 INSM1 INTS1 IP6K1 IQGAP2 IQSEC1 IRF2BP1 IRF2BP2 IRF2BPL IRGQ IRX1 IRX2 ISOC2 ITFG1 ITM2C ITPK1 KCNH2 KCNH6 KDM4B KDM5C KHNYN KIF12 KIF1A KIF5C KLHDC2 KMT2B KMT2D LAMP2 LAMTOR3 LAPTM4A LAPTM4B LDB1 LENG8 LEPROTL1 LGALS3BP LLGL2 LMBRD1 LMX1B LONP1 LPCAT1 LRP3 LRPAP1 LRRN2 LSAMP LUC7L2 MACC1 MACROH2A2 MAF1 MAFB MAN1A1 MAN2A2 MAN2B2 MANBA MANEAL MANF MAOA MAP2K2 MAP3K11 MAP7D1 MAPK1IP1L MAPK3 MAPK6 MAPK8IP1 MAPK8IP3 MAPKAPK2 MAPRE1 MAPRE3 MARCHF4 MARCHF9 MARCKS MAVS MAX MBTPS2 MCL1 MCOLN1 MDH2 METAP2 METTL5 MFSD6 MGST2 MGST3 MICAL1 MICOS10 MID1IP1 MIMS2 MINK1 MINPP1 MMGT1 MMP15 MMP24OS MOB1B MOB4 MORC2 MORF4L2 MPC2 MPRIP MROH1 MSMO1 MT-CO1 MTA1 MTX2 MVB12B MYBBP1A MYO18A NAA15 NAT14 NAV1 NCAM1 NCKAP1 NDFIP1 NDST1 NDUFA1 NDUFA12 NDUFA5 NDUFB3 NDUFB4 NDUFB7 NECTIN1 NEDD8 NEUROD1 NFASC NFE2L1 NFU1 NHERF1 NIPSNAP3A NKX2-2 NLK NOP53 NPC2 NPDC1 NR2F6 NSA2 NUCB1 NUDC NUMA1 NUP50 OBSL1 OCIAD1 OCLN ODC1 ONECUT2 OS9 OSBP2 OSTC OTUB1 P4HB P4HTM PACS1 PAK4 PAK6 PAPOLA PARP6 PATZ1 PBX2 PBXIP1 PCBD1 PCBP4 PCED1A PCGF2 PCGF3 PCLO PCSK1N PDE3B PDZRN3 PEBP1 PGAP6 PHF12 PHF2 PIGK PIGQ PIGS PIGT PIP4K2B PJA2 PKIG PKN1 PLCXD1 PLD3 PLEKHA1 PLEKHA6 PLEKHB2 PLEKHM2 PLS3 PLXNB2 PMVK PNPLA7 POLR2A POM121 POMGNT1 POMP PPDPF PPIB PPP1R10 PPP1R37 PPP6R1 PRDX3 PRDX4 PRKACA PRKAR1A PRKCSH PROC PROX1 PRPF19 PRR14 PRRC2A PSAP PSD PSMA2 PSMA4 PSMA7 PSMB5 PSMD10 PSMD3 PSME4 PTEN PTMS PTPN23 PTPRF PTPRN PTPRN2 PTPRS PTTG1IP PUF60 PYGO2 QARS1 QPRT R3HCC1 R3HDM2 RAB10 RAB11A RAB11FIP3 RAB14 RAB18 RAB2A RAB3B RABGGTB RABL6 RAD23A RALGDS RAP1A RAP1GAP2 RBM10 RBM42 RBM47 RCN1 REEP2 RFK RGL2 RGL3 RHBDD2 RHEB RIMBP2 RNF14 RNF40 RP2 RRAGC RTL5 RTL8C RTN4RL2 RTRAF RUNDC3A RUSF1 SAFB SAMD4B SAP18 SAR1B SC5D SCAMP5 SCAP SCARA3 SCARB1 SCARB2 SCD SCG3 SCRIB SDF4 SDHB SEC11A SEC11C SEH1L SELENOF SELENON SERF2 SERINC1 SERPINF2 SERPINI1 SETBP1 SEZ6L SEZ6L2 SF3A2 SGSM3 SH3BGRL SH3GLB1 SHC2 SHISA5 SKI SLC22A17 SLC25A33 SLC25A39 SLC25A5 SLC26A11 SLC29A1 SLC35B1 SLC38A10 SLC38A2 SLC41A2 SMARCA1 SMIM30 SND1 SNX3 SPATA20 SPATC1L SPG7 SPPL2A SPTBN4 SPTSSB SRPRA SRSF8 SSR3 SSU72 STARD10 STK25 STK40 STRN4 STT3A STT3B STX16 STX1A SUB1 SUGP2 SUN2 SUPT5H SVIP SYMPK SYPL1 SYT4 SYT7 SZRD1 TACC2 TADA3 TAF13 TAOK2 TBC1D9B TBCC TBL1XR1 TCEAL3 TCF25 TDG TECPR1 TERF2IP TGOLN2 THAP11 TIMM17B TM7SF2 TM9SF2 TM9SF3 TMBIM4 TMBIM6 TMED4 TMED5 TMED7 TMEM130 TMEM132A TMEM167A TMEM175 TMEM176A TMEM259 TMEM59 TMEM68 TMEM9B TMUB1 TOLLIP TOMM5 TOMM70 TPGS1 TRAK1 TRAM1 TRIM27 TRRAP TSC22D1 TSHZ1 TSPAN14 TSPAN6 TSPAN7 TTR TUBA1B TULP4 TUSC3 TXNDC17 UBA52 UBAP2L UBE2D3 UBE2K UBE2O UBXN1 UBXN6 UCP2 UFM1 UGDH ULK1 UNC13B UNC5A UNC80 USF2 USP14 USP22 USP47 VAMP2 VBP1 VDAC1 VEGFA VEGFB VPS54 VTA1 VWA5B2 WASHC4 WDR13 WEE1 WIPF2 XKR7 YIPF6 YWHAE YWHAG ZBED1 ZBTB4 ZC3H7B ZCCHC3 ZER1 ZFTA ZKSCAN1 ZMPSTE24 ZNF358 ZNF362 ZNF512B ZNF516 ZNF609 ZNF644 ZNF706 ZSCAN18

Column: mmc6.xlsx-Sheet1-Table_7_β_cells_MDA5946T_-_24h_control_vs_IFNα
Genes (657): A1CF AACS ABAT ACACA ACO1 ACP2 ACTG1 ACTR1B ADAMTS2 ADAR ADCY1 ADCY2 ADGRF3 ADGRL1 AGAP1 AGO2 AGRN AHCY AHDC1 AKIRIN1 AKT3 ALKBH5 ANKFY1 ANXA6 AP3D1 APLP1 APMAP APOL2 APOL6 ARB2A ARCN1 ARGLU1 ARL3 ARL6IP4 ARLN ARMCX4 ARRDC3 ASB1 ASIC4 ASPNAT ASS1 ATOX1 ATP5F1D ATP5MC2 ATP5MG ATP6AP2 ATP6V0E1 ATP9A ATRAID ATRNL1 ATXN2 ATXN7L3 ATXN7L3B AZI2 B2M BAG1 BAG6 BAIAP2L1 BCAM BCCIP BCOR BLCAP BRI3BP BRWD3 BSG BST2 BTBD9 BTG2 BTN3A2 C12orf57 C1GALT1C1 C1QL1 C4orf33 C6orf62 CACNA1D CACNA2D1 CADM3 CADPS CALD1 CALM1 CALM3 CALR CAMK2N1 CAMTA2 CANX CAPN2 CARS2 CASTOR2 CBR1 CBX5 CCNB1IP1 CCNG1 CCNI CCNL2 CCNY CCT3 CD164 CD47 CD63 CD68 CD74 CDC42BPB CDH1 CDK16 CDK18 CDKN1C CEACAM1 CELF3 CERK CHGA CHID1 CHMP3 CHMP4B CHMP5 CHP1 CHPF CHRNA3 CIRBP CISD1 CLCN3 CLCN4 CLIP3 CLN3 CLN8 CLTA CLTB CMPK2 CMTM4 CMTR1 CNP CNTN1 COL4A5 COX7A2L COX8A CPEB1 CPEB2 CPNE1 CSDE1 CST3 CTNND2 CTSA CTSB CTSL CTXN1 CXorf38 DAB2IP DCAF10 DCAKD DCDC1 DCTN2 DCX DDB1 DDOST DDR1 DDX60 DDX60L DHRS7 DIP2C DLG4 DNAJA1 DNPEP DOCK1 DPH5 DPYSL2 DTX3L DVL1 DVL3 DYNC1H1 DYNLT1 ECE1 EEF1A2 EEF1B2 EEF1G EEF2 EGR1 EIF2AK2 EIF3A EIF3D EIF3F EIF3L EIF4A2 EIF4B EIF4EBP2 EIF4G3 EIF4H EMC10 EMC7 EML6 ENPP2 ENTPD6 EPCAM EPSTI1 ERAP1 ETV4 ETV6 EVA1B EXT1 F10 FAAP20 FAM32A FARP1 FASN FBXO6 FBXW5 FGFR1 FKBP1B FLYWCH2 FOCAD FOXA2 FUCA2 GABARAP GABBR1 GABRB3 GALNT13 GARS1 GAS2L3 GATD1 GBP3 GCG GCNT1 GDI1 GNB1 GNB2 GNG4 GNS GOLGA3 GOLM2 GPBAR1 GPD1 GPR107 GPR180 GPR37 GPX4 GRINA GRN GSDMD GSE1 GTPBP1 GYG2 H1-0 H2BC21 H3-3A HADHA HBS1L HCN2 HDLBP HECTD4 HELZ2 HERC5 HERC6 HEXA HIPK2 HM13 HMGCR HNRNPUL1 HSD17B14 HSH2D HSP90AB1 HSP90B1 HSPA1B HSPA5 HSPA8 HSPD1 HTRA1 HUWE1 IDS IFI16 IFI27 IFI30 IFI35 IFI44 IFI6 IFIH1 IFIT1 IFIT3 IFIT5 IFITM3 IGBP1 IGF2R IGFBP5 IGSF1 ILRUN IMPDH2 INO80E INPP5A INSM1 INTS3 IQSEC1 IRF9 IRGQ ISG15 ISG20 ITFG1 ITGA3 ITM2B JUND KCMF1 KCNK16 KCNMA1 KDELR2 KIF12 KIF1A KIF1C KIF5C KLHL2 KLHL36 LAMP2 LAMP3 LAP3 LAPTM4A LEPROTL1 LETMD1 LGALS3BP LGMN LIPA LMO2 LONRF2 LRCH2 LRP3 LRP5 LRRC41 LRRC4B LTBP3 LUC7L LY6E MACF1 MAN2A2 MANF MANSC1 MAP1B MAP1LC3A MAP2 MAP2K2 MAP3K15 MAP6 MAPK8IP1 MARCHF8 MARCKS MARCKSL1 MAVS MAX MCF2L MCRIP1 MDK MED25 MEGF8 METRN MGAT4B MICAL1 MLST8 MMP24OS MOV10 MROH1 MT-ATP6 MT-CO1 MT-CYB MT-ND3 MT-ND4 MT-ND4L MTA1 MTCH1 MTURN MUC13 MX1 MX2 MXD4 MYD88 MYDGF MYEF2 MYL6B MYO16 MYO1C MYO1D NAPA NBEA NCOR2 NCSTN NDFIP1 NDUFA11 NDUFAF8 NDUFB8 NDUFS5 NDUFV1 NECAB3 NECTIN2 NEFL NEURL1 NKX2-2 NMI NMT1 NOP53 NPDC1 NR3C1 NRSN2 NRXN1 NSA2 NSMF NT5C3A NT5DC2 NUDT16L1 NUDT3 OAS1 OAS2 OAS3 OAZ1 ODC1 OGFR OPTN ORAI2 ORMDL3 OXA1L P3H1 PABPC4 PACS2 PAPSS2 PARM1 PARP10 PARP12 PARP14 PARP9 PATL1 PAXX PCBD1 PCBP4 PCGF2 PCGF5 PCSK1N PCSK2 PCYOX1 PDIA3 PDIA6 PDZD2 PFN2 PGD PGLS PGRMC2 PHF11 PHPT1 PI4KA PIK3AP1 PIM2 PINK1 PITRM1 PKN1 PLA1A PLAAT4 PLCXD1 PLEKHH1 PLSCR1 PLXDC2 PLXNC1 PML PMVK PNPLA6 PNPT1 PNRC1 POLR1D POMGNT1 PPDPF PPIB PPL PPM1K PPP2R2A PPP6R1 PRDX4 PRKACA PRKD2 PRKDC PRPF39 PRRG2 PSMA3 PSMB10 PSMB8 PSMB9 PSMD10 PSME1 PSMF1 PTBP1 PTGES2 PTK2B PTMS PTPRN2 PTPRS QARS1 QPCT RAB13 RAB3B RAB4A RAB8A RABAC1 RABGAP1L RABGGTB RABL6 RAP1GAP2 RCN1 RFX3 RGL2 RGS2 RIGI RIMBP2 RIMS2 RLIM RNF19B RNF213 RNH1 RSAD2 RSRP1 RTN2 RUNDC3A S100A6 SAMD9 SAMHD1 SAP18 SAT1 SAT2 SCAPER SCARB2 SCD SCG3 SCLT1 SDC4 SDK1 SDK2 SEC11A SEC22B SEC24D SEC61A1 SEPTIN3 SERINC1 SERPING1 SESTD1 SH3BGRL SHC2 SHFL SHISA5 SIPA1L3 SLC12A7 SLC25A28 SLC25A3 SLC25A6 SLC29A4 SLC2A11 SLC30A1 SLC30A8 SLC35F5 SLC37A4 SLC7A2 SLC9D1 SLFN5 SLU7 SMG5 SMIM32 SND1 SNRPN SNX2 SOAT1 SOD2 SORL1 SOS2 SP100 SP110 SPATC1L SPATS2L SRPRA SRPRB ST6GAL1 STARD10 STAT1 STAT2 STAT3 STK25 STMN1 STMN2 STRAP STUB1 SYT7 SYTL1 TAP1 TAP2 TAPBP TBL1X TDRD7 TENT5A TERF2IP TFRC TIMM13 TMBIM1 TMED7 TMEM123 TMEM140 TMEM25 TMEM50A TMEM59 TMEM62 TMEM9B TMSB10 TMX1 TNFSF10 TOMM20 TRAFD1 TRAPPC9 TRIM14 TRIM21 TRIM25 TRIM5 TRIM56 TRIP12 TRIR TRNP1 TSC2 TSHZ2 TSPAN3 TTC3 TTLL3 TUT4 TXNDC12 TXNDC5 TXNIP TXNL1 UBA52 UBE2D3 UBE2L6 UBE4B UBXN1 UBXN6 UFM1 UNC13A UNC13B UNC80 UNC93B1 UQCRB USF2 USH1C USP18 USP25 USP34 VAT1 VLDLR VPS28 VPS39 WDR13 WDR45B WSB1 WSB2 WWC3 XAB2 XIAP XPNPEP1 YBX1 YWHAE ZBTB33 ZBTB46 ZC3HAV1 ZCCHC2 ZNF467 ZNFX1 ZSCAN18

Column: mmc6.xlsx-Sheet1-Table_8_β_cells_MDA5946T_-_48h_control_vs_IFNα
Genes (539): ABAT ABL1 ACP2 ACTB ACTG1 ACVR1C ADA2 ADAR AGO2 AGRN AHCY AKT3 ALG13 AMPD2 ANAPC15 ANKFY1 ANXA6 APMAP APOL2 APOL6 ARB2A ARGLU1 ARHGEF12 ARL2BP ARL3 ARL4D ARL6IP4 ASB1 ASS1 ATOSA ATP13A3 ATP5MC2 ATP5MG ATP6V1A ATP9A ATRNL1 ATXN2 B2M BAK1 BEX1 BHLHE40 BPNT2 BRD2 BRI3 BRPF3 BRWD3 BST2 BTG1 BTN3A2 C1QL1 C22orf42 C6orf62 CACNA2D1 CADPS CALB2 CALD1 CALM3 CAMK2N1 CAPN2 CASTOR2 CBX5 CCNB1IP1 CCNC CCNG1 CCNI CCNY CCT6A CD24 CD68 CD74 CD99 CDC42BPB CDK12 CDK18 CEACAM1 CEBPB CEBPG CERK CFL1 CFL2 CHAC1 CHGA CHMP2A CHMP3 CHMP5 CHP1 CIRBP CLCN3 CLN3 CMPK2 CMTM4 CMTR1 CNIH1 CNP CNTN1 COMMD6 COMMD7 COPG2 COX4I1 COX7A2L CPE CPEB2 CRKL CRYBA2 CSNK1A1 CSNK2A2 CTSA CTSB CTSD CTSL CUL3 CXCR4 DAB2IP DCAKD DCDC1 DCTN3 DCX DDB1 DDIT3 DDIT4 DDX60 DDX60L DIP2C DLG4 DMAC2L DNAJA1 DNAJB1 DNASE2 DNM2 DNPEP DPH5 DPP7 DPY19L3 DPYSL2 DSTN DTX3L ECE1 ECHS1 EEF1B2 EEF1G EEF2 EID1 EIF1 EIF1B EIF2A EIF2AK2 EIF2S3 EIF3A EIF3E EIF3F EIF3H EIF3L EIF3M EIF4A2 EIF4B ELAPOR1 ELL2 EMC4 ENPP2 ENSA EPSTI1 ERAP1 ESD ETV6 FAM222A FAM3C FARP1 FASN FBXO6 FBXW5 FLCN FNBP4 FOS FOXP1 FOXP4 FSTL5 GABARAP GABRB3 GDI1 GHITM GNG10 GNG12 GNG4 GOLGA3 GPD1 GRINA GRN GSDMD GTF2A2 GTPBP1 GTPBP2 GYG2 H1-0 H3-3A HADHA HCFC1R1 HDLBP HEATR5B HELZ2 HERC2 HERC5 HERC6 HERPUD1 HEXIM1 HINT1 HIPK2 HIRA HNRNPUL1 HSD17B14 HSH2D HSP90AB1 HSPA1A HSPA1B HSPA5 HSPA8 HSPD1 HSPH1 HTRA1 HUWE1 IDI1 IER2 IFI16 IFI27 IFI30 IFI35 IFI44 IFI44L IFI6 IFIH1 IFIT1 IFIT3 IFIT5 IFITM3 IFT57 IGBP1 ILRUN IMPDH2 IRF9 IRGQ ISCU ISG15 ISG20 ITGA3 ITM2B JUN JUNB KDELR1 KDM2A KIAA0232 KIAA1191 KIF5C LAMP2 LAP3 LETMD1 LGALS3BP LGMN LIN7A LMO3 LONRF2 LRATD2 LRCH2 LSR LTA4H LY6E M6PR MACO1 MAF MAGED1 MANEAL MAP1B MAP2 MAP3K12 MAP3K4 MAX MCRIP1 MDH2 MDK MGAT4A MIA2 MID1IP1 MLLT6 MOV10 MT-ATP6 MT-CYB MT-ND4 MTA1 MTCH1 MUC13 MUC3A MVB12B MX1 MYD88 MYO1D N4BP1 NAPA NCSTN NDUFA10 NDUFA13 NDUFA2 NDUFA5 NDUFAF8 NDUFB5 NECTIN2 NEU1 NFE2L2 NHERF1 NMT1 NOP53 NR1D2 NRDC NSA2 NSMF NT5DC2 NUDT3 OAS1 OAS3 OAZ1 OAZ2 ODC1 OGFR OLA1 OPTN OS9 OXA1L PAM PAM16 PAPSS2 PARP10 PARP12 PARP14 PARP9 PATL1 PEG10 PERP PFDN5 PGD PGLS PHF1 PHF11 PHPT1 PI4KB PIK3AP1 PLA1A PLSCR1 PLXDC2 PML PNPT1 PNRC1 POLR1D PPFIBP2 PPIB PPM1K PPP1R9B PPP2R5B PRDX6 PRKACA PRKD2 PRKDC PSMB10 PSMB5 PSMB8 PSMB9 PSME1 PTBP3 PTK2B PTPRN2 PTPRS QARS1 QPCT RAB11FIP1 RAB13 RAB25 RAB3B RAB3IL1 RAB4A RAB8A RABGAP1L RABGGTB RABL6 RBCK1 RBM3 RBP1 REEP5 RETREG3 RFX3 RHOA RIGI RNF11 RNF19B RNF213 RPN1 RSAD2 RTL8C RTRAF RUNDC3A S100A6 SAMD9 SAMHD1 SAT1 SAT2 SCAF1 SCARB2 SCGN SCLT1 SDR39U1 SEC11A SEPHS2 SERF2 SERPING1 SERPINI1 SESN2 SESTD1 SH3GL2 SHFL SHISA5 SLC12A7 SLC25A28 SLC25A3 SLC25A5 SLC25A6 SLC35A3 SLC35B1 SLC35F5 SLC7A5 SLC9D1 SMAD3 SMARCAD1 SMDT1 SMG5 SMIM32 SMPD1 SND1 SNRPN SNX1 SP100 SP110 SPATS2L SPCS1 SPEN SPINT2 SRP9 SST STAT1 STAT2 STK11 STK39 STMN2 STRAP STX12 SYAP1 SYNGAP1 SYNRG TAOK1 TAP1 TAP2 TAPBP TBCC TCEAL4 TCEAL5 TCEAL8 TDRD7 TENT5A TGFBR1 TMEM132A TMEM167A TMEM219 TMEM258 TMEM33 TMEM62 TMEM63C TMEM97 TMSB10 TMSB4X TNFSF10 TOLLIP TOMM20 TOMM7 TOMM70 TPP1 TRAPPC9 TRIM14 TRIM21 TRIM25 TRIM5 TRIM56 TSPAN3 TSPAN7 TTC3 TUBA1B TUBA4A TUBB2B TUBB3 TUSC3 TXNDC5 TXNL4A UBA52 UBC UBE2E1 UBE2L6 UBE2QL1 UBE4B UBL3 UBXN6 UCK1 UCP2 UFM1 UNC13A UNC13B UNC50 UNC93B1 UQCRB USF2 USP18 USP25 USP9X UXT VAT1 VIM VLDLR VPS54 VPS72 WDR13 WHAMM WNK1 WSB2 XBP1 XIAP YWHAE YWHAQ ZC3H4 ZC3HAV1 ZCCHC2 ZFAND3 ZFP36L2 ZMYND11 ZNF3 ZNF687 ZNF703 ZNFX1

Column: mmc6.xlsx-Sheet1-Table_9_β_cells_MDA5946T_-_24h_control_vs_poly_I_C
Genes (89): ABHD16A ACTG1 AKAP11 AMPD2 ARPP19 ATP5MC2 ATP5ME ATP6V1G1 BCOR BEX2 C19orf53 CALM3 CAMK2N1 CD81 CD99 CIRBP CNPY3 COMMD7 CSTB DCAKD ELOF1 EPM2AIP1 F10 FLYWCH2 FNIP2 GPBAR1 GRSF1 GTF2A2 H1-10 HEXA HEXB HNRNPDL HTATSF1 HUWE1 IDI1 IFRD1 ISCU KANSL1 KRT18 LATS1 LMO2 LY6H MARCHF9 MCF2L MED25 MMP24OS MT-CO3 NOL7 NONO OTUB1 OTUD5 PCDHA4 PDZD8 PHF10 PHF6 PLCB4 PLP2 PPDPF PRDX6 PRPSAP2 PSMD11 RALA REPS1 RNF208 RNF44 SEC14L1 SERPINF2 SH3BGRL3 SLC27A4 SLC3A2 SPCS1 SPEG SRP9 STMN1 STX1A SYMPK TATDN2 TCF25 TIMM17B TUSC2 UBA52 UBA6 UQCR10 VKORC1 WDFY3 XBP1 ZDHHC5 ZDHHC9 ZFAND1

Column: mmc6.xlsx-Sheet1-Table_10_β_cells_MDA5946T_-_48h_control_vs_poly_I_C
Genes (124): ACAP3 ACTG1 AKT3 ARRDC3 ATN1 BCAM BSG BTG2 CALM1 CAPNS1 CCNC CFL1 CFL2 CLUH DDIT3 DMAC2L DNAJA2 DPP7 ECHS1 EEF2 EGR1 EIF1 EIF2S3 EIF3H EIF4E2 ELL2 EMC10 EPS8L2 ERLEC1 ERO1A EVA1B F10 FAM168B FAM222A FOS FOXP4 GCG GNG10 GOLM2 GPR107 HACD3 HSP90B1 HSPA1A HSPA1B IFI6 ISCU ISG15 IWS1 JAZF1 JUN JUND KDELR2 KDM5B LAMP1 LAPTM4B MAL2 MANF MARCKS MARCKSL1 MEST MEX3C MMGT1 MPRIP MT-ATP6 MT-CO1 MT-CO2 MT-CO3 MT-ND4 MYO18A NDUFA5 NDUFS1 NHERF2 NOP53 OAS1 PARP9 PCSK1N PDLIM4 PFN2 PLSCR1 PNRC1 PPP1R9B PRDX4 PRKAR1A PRKCSH PRPS1 PTPRN PTPRN2 QTRT1 REEP5 RNH1 RTL8C RTN3 RTRAF SDCBP SEC24D SERINC1 SH3BGRL SH3GLB1 SHISA5 SMIM30 SMIM32 SRP9 SST STK25 STMP1 SYT7 TBC1D16 TM9SF2 TMEM183A TMUB1 TSPAN3 TSPAN7 TUBA1B TUSC3 UBA52 UBE2R2 UBL3 UFM1 USF2 USP9X VAMP2 VPS54 WIZ ZFP36L2

Column: mmc6.xlsx-Sheet1-Table_11_β_cells_MDA5946T_-_24h_control_vs_CVB3
Genes (261): ABAT ACTG1 ACTR10 ADA2 AGO2 AHDC1 AKT2 AMPD2 ANKRD11 ANKS6 ANXA5 ARHGEF7 ARMCX3 ARRDC3 ATP5F1A ATP5F1D ATP5MC2 ATP6AP2 ATP6V0E1 ATP6V1A ATP9A BASP1 BCAP31 BCL2L1 BCOR BPNT2 BRD4 BSG BTBD2 BTF3L4 BTG2 C18orf32 C19orf53 C1GALT1C1 C1QL1 C2orf68 CALM1 CALM2 CAMK2N1 CASC3 CBFA2T2 CBX6 CCDC124 CCDC47 CCNL2 CD99 CDK16 CERK CHPF CISD2 CMTM6 CNNM2 CNPY3 COBL COMMD7 COPA CORO1B CPE CRELD2 CST3 CUL4B CYP51A1 DHRS7 DNAJA1 DNAJB9 DRAP1 EEF2 EID1 EIF1 EIF4EBP2 ELL2 EMC7 ENSA ENY2 EPCAM EPM2AIP1 EVL FAM234A FAM3C FAM91A1 FBXW4 FH FOS FOXP4 FUS FXYD6 G3BP2 GAD2 GFPT1 GMFB GNAQ GOLM2 GPX4 GSK3A H2AJ HACD3 HIGD1A HINT1 HMGCR HSP90B1 HSPA5 ICMT IGFBP5 INSM1 IQSEC1 ISCU ISOC2 ITM2B JUN JUND KCMF1 KDELR2 KIF12 KIF1A KLC1 LAMP2 LAPTM4A LENG8 LMO2 LRP3 LRPAP1 LSM4 MAGED1 MAN1A1 MAP7D1 MAPK6 MARCKS MBTPS2 MCRIP1 ME2 MICOS10 MLST8 MMGT1 MMP24OS MOB1B MORC2 MT-ND5 MTCH1 MTCL2 MTX2 MYBBP1A MYH14 NCKAP1 NCS1 NDFIP1 NDUFA5 NDUFB9 NHERF1 NLRP2 NONO NOP53 NPDC1 NUCB1 OCIAD1 ODC1 ONECUT2 OSTC PARP6 PATZ1 PBX2 PCED1A PCGF2 PCMT1 PCSK1N PDIA3 PGLS PHF2 PJA2 PLS3 PLXNC1 POLR1D PPDPF PPIB PPP3R1 PRDX4 PRKAR1A PRPF39 PRPF8 PSAP PSMB1 PSMB2 PSMB5 PSMD10 PSMF1 PTGES2 PTMS PTPRF RAB11A RAB2A RAB5A RABGGTB RAD51D RAP1GAP2 RBM15B RBM6 RCN1 RERE RFK RGL2 RIMBP2 RLIM RNF128 RNH1 RPP25 RSRP1 RUNDC3A SAP18 SAR1B SC5D SCARA3 SCARB2 SEC16A SEC24D SEC61A1 SEC61B SEC63 SELENOF SERINC1 SF3B5 SH3BGRL SKI SLC25A1 SLC26A11 SNU13 SNX3 SPCS1 SRP9 SRPRB SSR3 ST6GALNAC5 STMN1 STT3B TAGLN2 TATDN2 TBL1XR1 TDP2 TLCD3A TM9SF2 TM9SF3 TMED1 TMED7 TMEM59 TRAM1 TSPAN13 TSPAN3 TSPAN7 TULP4 TUSC3 TXNDC12 TXNDC17 UBA52 UBE2D3 USF2 USP18 VAC14 WHRN XBP1 YIF1A YPEL3 ZBTB20 ZSCAN18

Column: mmc6.xlsx-Sheet1-Table_12_β_cells_MDA5946T_-_48h_control_vs_CVB3
Genes (897): AASDHPPT ABAT ABCA3 ABCD3 ABCE1 ABL1 ABR ACAP3 ACE ACSL4 ACTG1 ACTL6A ACTR10 ACTR1B ACTR8 ADAM9 ADAMTS2 ADGRL1 ADRA2A AGO2 AGPAT1 AGRN AHR AK6 AKIRIN1 AKT1 AKT2 ALCAM ALDH1A1 ALG5 ALKBH5 ALPK3 AMPD2 ANKRD11 ANKS6 AP1B1 AP1S2 AP2A1 AP3D1 APLP1 APP ARCN1 ARF1 ARF4 ARGLU1 ARHGAP1 ARHGDIA ARHGEF10L ARL1 ARL5B ARL6IP5 ARMCX2 ARMCX3 ARPP19 ARRDC3 ARRDC4 ASAH1 ASMTL ASPHD1 ATAD1 ATF6B ATN1 ATP2A2 ATP2C1 ATP5F1A ATP5F1B ATP5F1C ATP5F1D ATP5F1E ATP5IF1 ATP5MC2 ATP5MK ATP5PB ATP5PD ATP6AP2 ATP6V0B ATP6V0E1 ATP6V1A ATP6V1B2 ATP6V1C1 ATP6V1E1 ATP6V1H ATP9A ATRNL1 AUTS2 B2M BACE1 BAG1 BASP1 BCAP31 BCL2L1 BCL9L BEX4 BLOC1S2 BRD3 BRIX1 BSG BTBD2 BTF3L4 BUB3 C11orf71 C15orf61 C18orf32 C1GALT1 C1GALT1C1 C1QL1 C21orf58 CACNA1H CACNA2D1 CADM1 CADPS CALCOCO2 CALM1 CALM2 CAND1 CANX CAPN1 CAPZA1 CAPZA2 CASC3 CASP3 CBX6 CCDC124 CCDC28B CCDC6 CCDC8 CCDC92 CCM2 CCNC CCNG1 CCNG2 CCNI CCPG1 CCT2 CD164 CD276 CD46 CD47 CD99L2 CDC123 CDC42BPB CDC42SE2 CDC50A CDH22 CDK16 CDS2 CEBPZOS CELF3 CENPB CEP20 CERT1 CFL1 CFL2 CHGA CHGB CHPF CHPF2 CHST8 CHST9 CHURC1 CIC CIRBP CISD2 CKAP4 CKB CLCN4 CLK1 CLN5 CLPX CLSTN3 CLTB CMTM6 CNIH1 CNIH4 COL5A2 COPB1 COPE COPS2 COPZ1 COQ10B CORO7 COX16 COX6C COX7A2L CPD CPNE3 CREBRF CRELD2 CRMP1 CST3 CTBS CTDSP1 CTSA CUL4B CUX1 CYB5R3 CYCS CYP51A1 CYRIB DACH1 DAG1 DAP DBNL DCAF8 DCTN1 DCTN6 DCUN1D5 DDIT4 DDR1 DDX6 DEAF1 DEGS1 DENND2A DENND2B DERL2 DEXI DHX36 DHX9 DIP2C DISP3 DLD DLG5 DMTN DNAJA1 DNAJA2 DNAJB9 DNAJC3 DNAJC4 DNM2 DNTTIP2 DOK4 DPH3 DRAP1 DSG2 DSTN DUSP6 DVL3 DYNLRB1 DYNLT3 EEF1A2 EEF2 EGLN1 EGR1 EHMT1 EIF1 EIF1B EIF2A EIF2AK2 EIF3J EIF3M EIF4A1 EIF4A2 EIF4G2 EIF4H EIF5 ELAPOR1 ELF3 ELL2 ELOVL5 EMC10 EMC7 ENOPH1 ENPP4 ENSA ENY2 EPB41L1 EPB41L3 EPCAM EPN1 ERC1 ERO1A ESD ETFA ETFB ETS2 EVI5L EVL FAM171A2 FAM177A1 FAM20C FAM234A FAM3C FAR1 FASN FBRS FBRSL1 FBXL3 FBXW4 FBXW5 FDFT1 FH FIBP FIP1L1 FLII FNTA FOXN3 FOXP4 FSD1L FXYD6 FZR1 GAA GABRB3 GCA GET1 GFPT1 GINM1 GIT1 GJB1 GLS GMFB GNAI1 GNB1 GNG10 GNL3 GNS GOLGA3 GOLGA5 GOLM1 GOLM2 GPC1 GPCPD1 GPRC5C GRIPAP1 GSKIP GSTM3 GTF2A2 GTF2F1 GTF2H5 GUCD1 H1-0 H2AJ H2AZ1 HACD2 HACD3 HADHB HAPSTR1 HBP1 HDAC2 HDAC5 HDGF HDIP1 HDLBP HECTD4 HERC2 HID1 HIGD1A HINT1 HIPK2 HMGCS1 HNF4A HNRNPA0 HNRNPA2B1 HNRNPH2 HNRNPK HNRNPL HNRNPU HNRNPUL1 HOOK1 HPRT1 HSBP1 HSP90AA1 HSP90AB1 HSP90B1 HSPA13 HSPA5 HSPA9 HSPD1 HUS1 HUWE1 IARS2 IDH1 IER2 IFI6 IFIT5 IFNAR1 IFNGR1 IGFBP5 INPPL1 INSM1 INTS1 INTS11 IQSEC1 IRAK1 IRGQ ITFG1 ITM2B ITM2C ITPK1 ITPR3 JMJD8 JUN JUNB KBTBD2 KCNH6 KDELR2 KHNYN KIAA2013 KIF1A KIF5C KLF10 KLHL15 KLHL24 KMT2E KPNA1 KPNA5 KPNA6 KPNB1 KRAS LAMP2 LAMTOR3 LAPTM4A LARP4 LENG8 LEPROTL1 LIN7C LLGL2 LMBR1 LMBRD1 LPCAT1 LRIG1 LRP3 LRPAP1 LRPPRC LRRN2 LSM6 LYSMD2 LZTS3 MAF1 MAFB MAGT1 MAK16 MAL2 MAML3 MAN1A1 MAN2A2 MANEA MANEAL MANF MAP1B MAP2K1 MAP2K2 MAP2K4 MAP7D1 MAPK1IP1L MAPK6 MAPKAPK2 MAPRE3 MARCHF4 MARCHF7 MARCKS MAST3 MAVS MBTPS2 MCCC2 MCFD2 MCL1 MCRIP1 MCTS1 MED21 METAP2 MGST2 MICOS10 MINK1 MMGT1 MMP24OS MOAP1 MOB1B MOB4 MOCS2 MORF4L1 MORF4L2 MPC2 MSMO1 MT-CO1 MT-CO2 MT-ND4 MTCL2 MTMR6 MTX2 MYO18A MYO3A NAA15 NARS1 NAV3 NCKAP1 NCOA4 NCOR2 NDFIP1 NDUFA1 NDUFA5 NDUFA6 NDUFA8 NDUFAB1 NDUFB11 NDUFB3 NDUFB4 NDUFB7 NDUFB9 NDUFS5 NECTIN1 NEO1 NFASC NFE2L2 NFKBIA NHERF1 NKX2-2 NKX6-1 NLK NOAZFP NOL11 NOP53 NOSIP NPC2 NPDC1 NR3C1 NRAS NSA2 NSMF NTNG2 NUCB1 NUCB2 NUDC NUFIP2 NUMA1 NUS1 OCIAD1 ODC1 ONECUT2 ORMDL1 OS9 OSTC OTUB1 PACS2 PARP6 PBX2 PBXIP1 PCBP4 PCDH17 PCED1A PCGF2 PCGF3 PCLO PCMT1 PCSK1N PDCD4 PDHB PEBP1 PFN2 PHF2 PIGK PIGS PIK3R3 PINK1 PIP4K2B PITPNM1 PJA2 PKN1 PLD3 PLEKHA6 PLEKHB2 PLEKHF2 PLEKHM2 PLOD2 PLS3 PLXNB2 PMAIP1 PMVK PNO1 PNPLA7 POGZ POLR2B POLR2G POLR2H POM121 POMGNT1 POMP PPIB PPID PPIL4 PPP1R10 PPP1R15A PPP1R37 PPP2CA PPP2R2A PPP3R1 PPP4R3A PPP6C PPP6R1 PPT1 PRDX3 PRDX4 PREPL PRKACA PRKAR1A PRKRA PRMT6 PRPF40A PRR12 PRRC2A PSKH1 PSMA2 PSMA4 PSMB1 PSMB2 PSMB5 PSMC2 PSMD10 PSMD3 PSME4 PTEN PTMS PTOV1 PTPN1 PTPN3 PTPRD PTPRF PTPRN PTPRN2 PTPRS PTS PTTG1IP PXDN PXN PYGO2 PYURF QPRT RAB10 RAB11A RAB12 RAB14 RAB18 RAB2A RAB5A RABGGTB RABL6 RAD23A RALGDS RAP1A RAP1GAP2 RAP2C RBM10 RBM15B RBM23 RBM42 RBM47 RBM7 RCN1 RFK RIMBP2 RIOK2 RLIM RNF11 RNF128 RNF14 RRAGD RSRP1 RTL5 RTL8C RTRAF RUSF1 RWDD4 RXRA S100A11 SAP18 SAP30L SAR1B SC5D SCAF1 SCAMP5 SCARA3 SCARB1 SCARB2 SCCPDH SCG3 SCGN SCOC SCRN1 SCYL1 SDC3 SDF4 SDHB SDK2 SEC11C SEC24D SEC61B SEC62 SEC63 SEH1L SELENOF SELENOI SELENON SEMA6A SEPTIN5 SEPTIN8 SERF2 SERINC1 SERINC2 SESN1 SESTD1 SEZ6L2 SGSM2 SH3BGRL SHARPIN SHC2 SKI SLBP SLC17A5 SLC22A17 SLC25A1 SLC25A11 SLC25A33 SLC25A4 SLC25A5 SLC35B1 SLC35G2 SLC36A4 SLC38A10 SLC38A2 SLC44A2 SMARCA1 SNRPE SNU13 SNX3 SOAT1 SOX4 SPAG16 SPATA13 SPATA20 SPINT1 SPPL2A SPTBN1 SPTSSB SRCAP SREBF2 SRP19 SRP54 SRP72 SRSF3 SSR1 SSR3 SST SSU72 STAT6 STK25 STMP1 STRN4 STT3A STT3B SUMO3 SUPT5H SURF4 SVIP SYMPK SYNJ2BP SYPL1 SYT4 TADA3 TAF13 TAF7 TAF9 TAOK2 TBC1D9B TBL1XR1 TCEA2 TCEAL3 TCF25 TECPR1 TENT5A TFRC THAP5 TIMM17A TM2D3 TM7SF2 TM9SF2 TM9SF3 TMBIM4 TMBIM6 TMCO1 TMED4 TMED5 TMED7 TMEM106B TMEM130 TMEM14A TMEM167A TMEM183A TMEM184B TMEM184C TMEM37 TMEM50A TMEM59 TMEM70 TMEM87A TMEM9B TMX1 TNIK TOB1 TOLLIP TOMM5 TOMM70 TP53INP2 TPD52L2 TPGS1 TRAF7 TRAK1 TRAM1 TRAPPC5 TRIM2 TRIM23 TRIQK TRMT10C TRRAP TSC22D1 TSHZ1 TSNAX TSPAN13 TSPAN3 TSPAN6 TSPAN7 TTR TTYH3 TULP4 TUSC3 TWSG1 TXNDC17 TXNIP UBA52 UBE2D3 UBE2G1 UBE2R2 UBL3 UBL5 UBP1 UBR4 UBXN1 UBXN6 UCP2 UFM1 UGDH UNC5A UQCRB UQCRC2 USF2 USH1C USP14 UTP25 VAC14 VAMP7 VARS1 VBP1 VDAC1 VEZF1 VMA21 VMP1 VPS4A VPS54 VTA1 WASHC4 WBP1 WDR13 WDR43 WNK1 XIAP YIPF4 YIPF5 YIPF6 YPEL2 YTHDF2 YWHAE YWHAG YWHAQ ZBED1 ZBTB10 ZBTB2 ZBTB33 ZBTB6 ZC3H7B ZER1 ZFHX3 ZKSCAN1 ZMAT1 ZMPSTE24 ZNF121 ZNF146 ZNF260 ZNF358 ZNF362 ZNF428 ZNF609 ZNF625 ZNF644 ZNF652 ZNF706 ZNF709 ZNF791 ZSCAN18 ZSCAN30

Column: mmc6.xlsx-Sheet1-Table_13_δ_cells_MDA5946T_-_24_h_control_vs_IFNα
Genes (238): ABCA2 ACACA ACO1 ACP2 ACTG1 ADAR AGO2 AGRN AKT3 ANXA6 APOL2 APOL6 ARB2A ARMCX1 ARRDC3 ATP5MC2 ATP5ME ATP5MG ATP9A AZI2 B2M BRPF3 BRWD3 BST2 BTN3A2 C1QL1 C6orf62 CAMK2N1 CASTOR2 CCNI CD63 CD68 CDC42BPB CEACAM1 CERK CHPF CIRBP CMPK2 CMTM4 CMTR1 CNP CNTN1 DAB2IP DDR1 DDX60 DDX60L DNAJA1 DPH5 DPYSL2 DTX3L DYNLT1 ECE1 EEF1G EEF2 EIF2AK2 EIF3A EIF3L EIF4A2 EIF4B EMC7 EPSTI1 FASN GABRB3 GBP3 GDI1 GNG4 GPBAR1 GPX4 GRINA GRN GSDMD GTPBP1 GYG2 H1-0 H3-3A HELZ2 HERC5 HERC6 HMGCR HSH2D HSP90AB1 HSPA8 HSPD1 IFI16 IFI27 IFI30 IFI35 IFI44 IFI44L IFI6 IFIH1 IFIT1 IFIT2 IFIT3 IFIT5 IFITM3 INPP5A IRF9 IRGQ ISG15 ISG20 ITM2B ITM2C KIF5C LAP3 LGALS3BP LGMN LIPA LONRF2 LY6E MAP1B MAP2 MAP2K2 MARCKSL1 MAVS MAX MDK METRN MOV10 MT-ATP6 MT-CYB MT-ND3 MT-ND4 MT-ND5 MTA1 MTURN MX1 MX2 MYD88 MYL6B NAPA NDUFAF8 NLRC5 NMI NOP53 NPDC1 NT5C3A NT5DC2 NUDT3 OAS1 OAS2 OAS3 ODC1 OGFR OPTN PAPSS2 PARP10 PARP12 PARP14 PARP9 PCSK1N PGLS PHF11 PHPT1 PIK3AP1 PLA1A PLAAT4 PLSCR1 PML PNPT1 PPDPF PPM1K PRKD2 PRPF39 PSMB10 PSMB8 PSMB9 PSME1 PTK2B PTPRN2 PTPRS QARS1 RAB13 RAB3B RAB4A RABGAP1L RABGGTB REEP1 RIGI RNF19B RNF213 RNF31 RSAD2 RTP4 RUNDC3A S100A6 SAMD9 SAMHD1 SCARB2 SERPING1 SHFL SHISA5 SLC12A7 SLC25A3 SLC25A6 SLC35F5 SLC7A2 SLFN5 SMG5 SP100 SP110 SPATS2L STAT1 STAT2 STMN2 TAP1 TAP2 TAPBP TDRD7 TIMM10 TMEM140 TMEM50A TMEM62 TMSB10 TNFSF10 TRIM14 TRIM21 TRIM22 TRIM25 TRIM5 TRIM56 TTC3 TUT4 TXNIP UBA7 UBE2L6 UBE2QL1 UNC93B1 USF2 USP18 USP25 USP34 VAT1 WDR13 XAF1 ZC3HAV1 ZCCHC2 ZNFX1

Column: mmc6.xlsx-Sheet1-Table_14_δ_cells_MDA5946T_-_48_h_control_vs_IFNα
Genes (207): ABAT ACTB ACTG1 ADAR AGRN ANXA6 APOL2 APOL6 ARFGEF3 ARHGEF12 ATP5MC2 ATP5MG ATRNL1 B2M BRD2 BRI3 BST2 BTN3A2 CACNA2D1 CASR CASTOR2 CCNI CD63 CD74 CEACAM1 CEBPB CERK CHMP3 CIRBP CLCN7 CLN3 CMPK2 CMTM4 CMTR1 CNP CPE DCX DDIT3 DDIT4 DDR1 DDX60 DDX60L DPY19L3 DPYSL2 DSTN DTX3L ECE1 EEF1B2 EEF1G EEF2 EIF1 EIF2AK2 EIF3L EIF4A2 EIF4B EPSTI1 FAM222A GPC6 GRINA GSDMD GTPBP1 GTPBP2 H1-0 H3-3A HELZ2 HERC5 HERC6 HES1 HSH2D HSPA1B HTRA1 IFI16 IFI27 IFI30 IFI35 IFI44 IFI44L IFI6 IFIH1 IFIT1 IFIT2 IFIT3 IFIT5 IFITM3 IRF9 ISG15 ISG20 ITM2C JUN JUND KIF5C LAP3 LGALS3BP LY6E MAGED1 MAP1B MAX MDK MOV10 MT-ATP6 MT-CO1 MT-CYB MT-ND3 MT-ND4 MUC3A MVB12B MX1 MX2 MYD88 NAPA NECTIN2 NLRC5 NOP53 NSA2 NT5DC2 NUB1 OAS1 OAS2 OAS3 OGFR OPTN PAPSS2 PARP10 PARP12 PARP14 PARP9 PFDN5 PHPT1 PIK3AP1 PLA1A PLSCR1 PML PNPT1 PNRC1 PPM1K PRKD2 PSMB8 PSMB9 PSME1 PTPRN2 PTPRS QPCT RAB3B RABGAP1L RABGGTB RBCK1 RERE RIGI RNASEK RNF11 RNF19B RNF213 RSAD2 RTP4 S100A6 SAMD9 SAMHD1 SEC11C SERPING1 SHFL SHISA5 SLC12A7 SLC25A6 SLC7A2 SMG5 SMIM32 SNRPN SP100 SP110 SP140L SPATS2L SPCS1 SRP9 STAT1 STAT2 SYNGAP1 TAOK1 TAP1 TAP2 TAPBP TDRD7 TIMM10 TMEM140 TMEM62 TMSB4X TNFSF10 TOMM20 TRAPPC9 TRIM14 TRIM21 TRIM25 TRIM5 TRIM56 TTC3 TUBA1B UBA52 UBA7 UBE2L6 UNC93B1 USP18 VIM VPS72 WDR13 XBP1 YWHAQ ZC3HAV1 ZNF3

Column: mmc6.xlsx-Sheet1-Table_15_δ_cells_MDA5946T_-_24_h_control_vs_poly_I_C
Genes (30): ACTG1 AMPD2 ARPP19 ATP5MC2 ATP5ME ATP6V1G1 BEX2 C19orf53 CAMK2N1 CD81 CD99 GPBAR1 GRSF1 GTF2A2 H1-10 HTATSF1 ISCU KRT18 LY6H NOL7 NONO OGFOD3 PDZD8 PHF10 PPDPF SERPINF2 SPCS1 SRP9 TCF25 XBP1

Column: mmc6.xlsx-Sheet1-Table_16_δ_cells_MDA5946T_-_48_h_control_vs_poly_I_C
Genes (19): EIF1 EMC10 ERO1A FAM222A IFI6 INSM1 JUN JUND LAMP1 MARCKSL1 MT-ATP6 MXD4 NCKAP5L PCSK1N REEP5 RNH1 RTL8C RTRAF SRP9

Column: mmc6.xlsx-Sheet1-Table_17_δ_cells_MDA5946T_-_24_h_control_vs_CVB3
Genes (24): ACTG1 AMPD2 BRD4 C1QL1 CACNA2D1 CBX6 CD99 CMTM6 CST3 FUS GNAQ H2AJ ISCU NPDC1 PCSK1N PRPF8 PSAP PTPRF RAB11A SAFB2 SELENON STMN1 UBA52 XBP1

Column: mmc6.xlsx-Sheet1-Table_18_δ_cells_MDA5946T_-_48_h_control_vs_CVB3
Genes (371): AASDHPPT ABCA2 ACTR10 ADGRG1 ADGRL1 AGRN AHR AKT2 ALCAM AMOTL1 AMPD2 ANXA5 AP1B1 APLP1 APP ARCN1 ARL1 ARL5B ARMCX3 ARRDC3 ARRDC4 ARVCF ASAH1 ATP2A3 ATP5F1A ATP5MK ATP5PD ATP6AP2 ATP6V0B ATP6V1B2 ATP6V1E1 ATP9A B2M BCAP31 BCCIP BHLHE40 BMI1 C18orf32 C1QL1 CALM1 CALM2 CAPZA2 CCDC117 CCDC30 CCDC47 CCDC92 CCNG1 CCNG2 CCNL2 CCPG1 CD276 CDC123 CDC42EP3 CDC42SE2 CDK16 CELF3 CERCAM CFL1 CFL2 CHPF2 CIRBP CLK1 CLPX CLSTN3 CMTM6 CNEP1R1 COPE COPS2 COX16 COX6C CREBRF CST3 CYCS CYP51A1 DCUN1D5 DEGS1 DHX36 DHX9 DNAJA1 DPH3 DRAP1 DRD2 DSG2 DSTN DYNLT3 E2F6 EEF2 EHMT1 EIF1 EIF1B EIF3M EIF4A2 EIF5 ELF1 ELF3 ELL2 EMC10 EMC3 EMC7 ENPP4 ENSA EPB41L1 EPCAM ERO1A ESD ETFA EVL FAM234A FASN FASTK FBXO32 FBXW4 FGD1 FNTA FOCAD FXYD6 FZR1 G0S2 GABRB3 GDF15 GET1 GINM1 GMFB GNAI1 GNAZ GNG10 GNL3 GNS GOLM2 GP1BB GPC1 GPCPD1 GPRC5C GTF2A2 H1-2 H2AJ HACD2 HACD3 HAPSTR1 HBP1 HDAC2 HES1 HINT1 HMGB2 HMGN3 HNRNPD HNRNPH2 HNRNPK HNRNPU HOOK1 HSP90AA1 HSP90B1 HSPA4L HUWE1 IGFBP5 INSM1 IQSEC1 IQSEC3 ITM2C ITPK1 KDELR2 KDM1A KIF12 KIF1A KIF5C KLF10 KLHL15 KLHL24 KMT2E KPNA6 LAMP2 LAMTOR3 LAPTM4A LAPTM4B LIN7C LMBRD1 LPCAT1 LRBA LRRN2 MAFB MAGED1 MAL2 MAP2K2 MAPK1IP1L MAPK6 MAVS MED10 MICOS10 MMGT1 MOB4 MROH1 MSMO1 MT-CO1 MYH14 MYO18A MZT1 NAA15 NAA20 NARS1 NAT14 NAV1 NDFIP1 NDUFA5 NDUFAB1 NDUFB4 NECTIN1 NFIC NIPSNAP3A NLK NME3 NOL11 NOL7 NOP53 NPC2 NPDC1 NR1D1 NRXN1 NUFIP2 NUMA1 OCIAD1 OCLN ODC1 OFD1 OS9 OSTC OTUD4 PBX2 PCDH1 PCED1A PCGF5 PCSK1N PEBP1 PFDN2 PFN2 PHF2 PJA2 PKN1 PLD3 PLEKHB2 PLEKHF2 PLS3 PLXNA2 PLXNB2 POLR2G POLR2H PPP1R10 PPP2CA PPP3R1 PPP4R3A PPT1 PREPL PRSS12 PSKH1 PSMB5 PSMC2 PSMD10 PSMD3 PTMS PTPRF PTPRN PTPRN2 PTPRS PTPRT RAB10 RAB11A RAB14 RAB18 RAB2A RABGGTB RAP1A RCN1 RCOR3 RFK RHNO1 RLIM RND3 RNF14 RRAGC RRAGD RTL8C RTRAF SAP18 SAR1B SC5D SCG3 SERINC1 SESN1 SEZ6L2 SH3GLB1 SIPA1L3 SLC25A33 SLC35G2 SLC38A10 SLC38A2 SLC44A2 SLU7 SMAD5 SMIM32 SNRPB2 SNX3 SREBF2 SRSF3 ST3GAL1 STT3B SVIP SYPL1 TAF13 TAF7 TBC1D9B TBL1XR1 TIMM17A TM9SF2 TM9SF3 TMBIM6 TMED7 TMEM128 TMEM130 TMEM14A TMEM167A TMEM175 TMEM176A TMEM183A TMEM59 TMEM70 TNS3 TOB1 TOMM70 TPD52 TRAM1 TRAPPC5 TRAPPC9 TRMT10C TSC22D1 TSPAN6 TSPAN7 TTR TXNDC17 TXNIP UBE2B UBE2D3 UBE2G1 UBE2R2 UFM1 UGDH UNC5A USF2 USP20 USPL1 VAPA VASH1 VDAC1 VEZF1 VPS54 VTA1 WDR13 WDR74 WNT4 XIAP YIPF5 YPEL2 YTHDF2 ZBTB2 ZBTB33 ZMAT2 ZNF121 ZNF362 ZNF428 ZNF44 ZNF625 ZNF709 ZSCAN18
